Paper: PMC11680852
Gene lists read by software from the paper's tables and supplementary files (Rummagene). Names were converted to human gene symbols, whatever the organism studied; row order is not kept.

Column: 41598_2024_Article_81485.nxml-Table_4-Unnamed_0
Genes (22): AKT1 BRAF EGFR ERBB2 ERBB3 ERBB4 KRAS MAP2K1 MAP2K2 MAP2K3 MAP2K4 MAP2K5 MAP2K6 MAP2K7 MAPK1 MAPK3 MTOR MYC PIK3CA PRKCA PRKCB RAF1
